Source: Rummagene, which extracts columns of genes from supplementary tables. Genes are given as human symbols even where the study used another organism, and not in the table's order.

Genes (5): ACTB, BCL2, CCND1, GAPDH, NOTCH1
Column: oncotarget-05-6885.pdf-6-Gene

Paper: PMC4196170
